Paper: PMC12590022
Source: Rummagene, which extracts columns of genes from supplementary tables. Genes are given as human symbols even where the study used another organism, and not in the table's order.

Column: main.nxml-Table_3-TF
Genes (5): KLF4, REST, SP1, ZNF354C, ZNF423
